Paper: PMC3497583
Gene lists read by software from the paper's tables and supplementary files (Rummagene). Names were converted to human gene symbols, whatever the organism studied; row order is not kept.

Column: 1755-8794-5-49.nxml--Gene_symbol
Caption: receptor, axonal guidance, T cell receptor and glucocorticoid receptor signaling (Table 1, Additional file **2**)  Genes that correlated with IA, HI scale or both in the current study previously associated with ADHD in published genetic studiesCommon IA–HI genesGRIN2BSLC6A2HI-associated genesBCB1ADAMTS2ARARRB2COMTDRD2HES1LPLMAOANOS1NR4A2PPM1FSLC6A4SULF2TFEBCCDC136ATP11ADUSP1SH3BGRL2IA-associated genesFOXP1FADS2DRD1MOBPPPM1HPREX2
Genes (26): ADAMTS2, AR, ARRB2, ATP11A, CCDC136, COMT, DRD1, DRD2, DUSP1, FADS2, FOXP1, GRIN2B, HES1, LPL, MAOA, MOBP, NOS1, NR4A2, PPM1F, PPM1H, PREX2, SH3BGRL2, SLC6A2, SLC6A4, SULF2, TFEB

Column: 1755-8794-5-49-S1.xls-ADHD_symptom_related_genes-Unnamed_2
Caption: The expression of **1**  Additional file 1Table S1. ADHD symptom related genes  Click here for file
Genes (2427): AAGAB, AAK1, ABCB1, ABCB4, ABCC1, ABCC2, ABCD4, ABCF2, ABCG1, ABHD1, ABHD12B, ABHD14B, ABHD16A, ABHD4, ABLIM2, ABLIM3, ABRA, ABTB1, ACAP2, ACKR3, ACLY, ACOX1, ACRBP, ACRV1, ACSF3, ACSL1, ACSL3, ACSS1, ACSS3, ACTB, ACTL9, ACTN1, ACTR3, ACVR1C, ADAM12, ADAM15, ADAM17, ADAM18, ADAM28, ADAMTS2, ADAMTS6, ADAMTS8, ADAP1, ADARB1, ADAT1, ADCY2, ADCY5, ADD2, ADGRF1, ADGRF3, ADGRG3, ADM, ADNP2, ADSL, AFAP1L1, AFDN, AFF1, AFF3, AFF4, AGFG1, AGO2, AGO4, AGPAT1, AGPAT3, AHCTF1, AHCYL1, AIFM3, AIMP1, AJUBA, AK9, AKAP11, AKAP13, AKAP3, AKAP8L, AKR7A3, AKT3, AKTIP, ALDH3A2, ALDH4A1, ALDOA, ALDOB, ALOX12, ALOX5, ALPK3, ALPL, AMACR, AMOTL1, AMPD1, ANGPT2, ANGPTL1, ANGPTL2, ANK2, ANK3, ANKRD11, ANKRD13C, ANKRD13D, ANKRD2, ANKRD36, ANKRD36B, ANKS6, ANO6, ANP32A, ANPEP, ANTXR2, ANXA11, ANXA7, ANXA9, AP1M2, AP2A1, AP2B1, AP3B1, AP3B2, AP3M2, AP3S1, AP4B1, AP5M1, APH1B, APLP2, APOBR, APOC2, APOC3, APOL4, AQP2, AQP9, AR, ARAP1, ARAP3, ARF1, ARF4, ARF5, ARG1, ARHGAP18, ARHGAP19, ARHGAP22, ARHGAP26, ARHGAP27, ARHGAP6, ARHGEF11, ARHGEF2, ARHGEF26, ARHGEF28, ARID4B, ARID5B, ARIH1, ARL15, ARL8A, ARMC7, ARMCX3, ARNT, ARPC1A, ARPC1B, ARRB2, ARRDC1, ART5, ASAP1, ASB8, ASCC1, ASH1L, ASNS, ASPH, ASXL2, ATAD2B, ATF6, ATG16L2, ATL2, ATM, ATOH8, ATP11A, ATP11B, ATP1B1, ATP2B3, ATP5MC2, ATP6AP1, ATP6V0A2, ATP6V0D1, ATP6V1C1, ATP6V1E1, ATP6V1H, ATP8B1, ATP9B, ATRN, ATXN1, ATXN3, AURKAIP1, AURKB, AVIL, B3GAT1, B3GAT2, B3GNT3, B3GNT5, B4GALT6, B9D2, BACE2, BACH2, BAD, BAG5, BAG6, BAIAP2L1, BAMBI, BANK1, BARX2, BASP1, BBS5, BCAS2, BCAS4, BCKDK, BCL11A, BCL2L1, BCL2L13, BCL2L15, BCL3, BCL6, BCL7A, BCL9L, BECN1, BEND2, BEND6, BEND7, BHLHE41, BICD2, BIN2, BLK, BLNK, BLTP3B, BLZF1, BMP2, BMP4, BMP6, BMX, BNIP3, BOLA1, BOLA2, BOLA3, BPGM, BRAP, BRCA1, BRD2, BRD3OS, BRPF3, BRWD3, BTBD1, BTBD7, BTD, BTLA, BTN2A1, BTNL9, BTRC, BUB1, BUB3, C1RL, CA2, CA4, CABYR, CACNA1A, CACNA1D, CACNB2, CACNB3, CACNG4, CACNG7, CADM4, CALD1, CALHM1, CALU, CAMK2B, CAMK2D, CAMKK1, CAMSAP1, CAMTA1, CANT1, CANX, CAP1, CAPN13, CAPN6, CAPN7, CAPRIN1, CARD8, CASC3, CASKIN2, CASP9, CASZ1, CAVIN2, CBFA2T2, CBL, CBLL1, CBX5, CC2D2B, CCDC106, CCDC136, CCDC34, CCDC47, CCDC50, CCDC59, CCDC88A, CCDC93, CCL13, CCL19, CCL28, CCNJ, CCNJL, CCNT1, CCNT2, CCP110, CCR6, CD19, CD200, CD22, CD24, CD300A, CD44, CD59, CD6, CD63, CD79B, CD84, CDC123, CDC14A, CDC16, CDC20B, CDC34, CDC42BPA, CDC42EP3, CDC42EP4, CDC42SE2, CDC50A, CDCA3, CDCA7L, CDCP1, CDH20, CDK3, CDK8, CDKL3, CDKN2D, CDR2L, CDV3, CEACAM21, CEACAM3, CEACAM7, CEBPA, CELA1, CELA3A, CELF1, CELF2, CENPL, CEP350, CEP41, CEP70, CERS2, CERS6, CES2, CFAP251, CFAP45, CFC1B, CFLAR, CFP, CHD1L, CHD2, CHD7, CHFR, CHGA, CHIC2, CHML, CHMP2B, CHMP4B, CHN2, CHPF2, CHRM5, CHRNA10, CHRND, CHST11, CHST6, CHST8, CIAPIN1, CIB2, CIB3, CIC, CIITA, CIRSR, CKAP2, CKAP4, CKM, CLDN1, CLDN10, CLEC10A, CLEC18A, CLEC2D, CLINT1, CLIP1, CLP1, CLTB, CLTC, CLU, CLXN, CMBL, CMC4, CMTM3, CMTM5, CMTM8, CNNM2, CNOT1, CNOT6L, COBLL1, COG1, COG2, COIL, COL13A1, COL16A1, COL19A1, COL25A1, COL28A1, COL4A3, COL5A1, COLEC12, COLQ, COMT, COP1, COPA, COPB1, COPG2, COPS7B, COQ3, CORO2B, CPD, CPNE2, CPNE3, CPNE7, CPQ, CPSF1, CR1, CR2, CREB3L1, CREB3L2, CRHR1, CRISPLD2, CRTC2, CRYGS, CSF2RA, CSF3R, CSMD1, CSN2, CSNK1D, CSNK1G1, CSNK2A1, CSPP1, CSRNP2, CST7, CTBP2, CTBS, CTDSPL, CTNNA1, CTPS2, CTSB, CTSC, CTSZ, CTTN, CTXN1, CUL4A, CUX2, CXCL14, CXCR2, CXCR4, CXCR5, CYB561A3, CYBA, CYBRD1, CYP27B1, CYP3A4, CYP3A5, CYP46A1, CYP4A11, CYP4F3, CYP8B1, CYTH2, CYTH4, CYTIP, DAAM1, DAB2, DACH2, DAP, DAZAP2, DCAF11, DCAF16, DCAF4, DCAKD, DCLK2, DCTN4, DCUN1D1, DDI2, DDX17, DDX18, DDX3X, DDX46, DDX59, DEDD2, DENND1A, DENND1B, DENND3, DENND5A, DESI2, DGAT2, DGCR2, DGCR6L, DGUOK, DHODH, DHRS13, DHRS3, DHRS7B, DHX30, DHX33, DHX34, DHX36, DHX38, DHX8, DHX9, DICER1, DIMT1, DIRAS1, DIRAS3, DLAT, DLG3, DLG4, DLGAP3, DLL1, DMKN, DNAH17, DNAH5, DNAH6, DNAI1, DNAI2, DNAI7, DNAJB12, DNAJB6, DNAJC18, DNAJC21, DNAJC3, DNAJC5, DNAJC7, DNAL1, DNASE1, DNASE1L3, DNASE2, DNPEP, DOCK11, DOCK5, DOCK8, DOCK9, DOK1, DOK3, DPEP1, DPF3, DPH2, DPP8, DPYSL5, DRC3, DRD1, DRD2, DST, DTNBP1, DTWD1, DTX3, DTYMK, DUS4L, DUSP1, DUSP6, DUX1, DYNC1I1, DYNLRB1, DYSF, DZIP3, E2F2, E2F4, EBF1, ECE1, EDEM2, EFEMP1, EFHD2, EFNA2, EFTUD2, EGLN1, EGLN3, EHD2, EHMT2, EIF2AK3, EIF2AK4, EIF3B, EIF3C, EIF3F, EIF3H, EIF4G1, EIF4G3, EIF5A, EIF5A2, EIF5B, ELF1, ELFN2, ELK4, ELL, ELMO1, ELOVL1, ELOVL4, ELOVL7, ELP2, EMILIN3, EML4, ENAM, ENDOD1, ENO1, ENOSF1, ENOX2, ENTPD1, EP300, EPB41, EPHA4, EPM2A, EPOR, EPS15L1, ERAP2, ERBB4, ERMAP, ESAM, ESYT3, ETF1, ETS2, ETV6, EVI2B, EWSR1, EXOC4, EXPH5, EXT1, EXTL3, EYA3, EZH1, F11R, F2, F2RL1, F5, FABP5, FADS2, FAH, FAHD1, FARP1, FAS, FASN, FASTKD5, FAT2, FBH1, FBL, FBRS, FBXL14, FBXL17, FBXO3, FBXO38, FBXO40, FBXO7, FBXO9, FBXW11, FCAMR, FCAR, FCER2, FCF1, FCGR2C, FCHO1, FCHO2, FCMR, FCRL1, FCRL2, FCRL5, FCRLA, FDFT1, FDX1, FEM1C, FERMT3, FEZ1, FFAR2, FGD3, FGD6, FGFR1OP2, FGGY, FHDC1, FHL1, FHOD1, FKBP1A, FKBP1B, FLI1, FLII, FLOT2, FLRT2, FLT4, FMNL1, FMNL3, FN1, FNBP1, FNDC3A, FNDC3B, FNTA, FOS, FOSL2, FOXC2, FOXD1, FOXD3, FOXJ2, FOXK2, FOXN2, FOXO4, FOXP1, FRAT1, FRAT2, FREM3, FRMD4A, FRMD4B, FRMD5, FSIP1, FTL, FURIN, FUT6, FUT9, FYB1, FYRD1, FYTTD1, G3BP1, GAB1, GAB2, GAD2, GAL, GALK1, GALNT10, GALNT14, GALNT5, GAPDH, GART, GATM, GBP4, GBX1, GCC1, GCLC, GCNT1, GCNT4, GCSH, GEM, GFM1, GFOD2, GFRA2, GGA2, GGN, GGNBP2, GGTA1, GHITM, GIGYF1, GIT2, GLB1, GLB1L3, GLCCI1, GLE1, GLIPR2, GLIS1, GLIS2, GLP1R, GLS2, GLTP, GLUD2, GLUL, GLYR1, GM2A, GNAS, GNAT1, GNAZ, GNB1, GNB2, GNE, GNG2, GNG3, GNG7, GNL3L, GNPTAB, GOLGA1, GOLGA5, GORASP2, GP1BA, GP2, GP5, GP6, GPAM, GPATCH2, GPBP1L1, GPLD1, GPM6A, GPM6B, GPR21, GPR27, GPSM2, GPSM3, GPX2, GRAMD1A, GREB1, GRHL1, GRIN2B, GRK2, GRK6, GRTP1, GSAP, GSK3B, GSN, GSTA1, GSTM4, GTF2A1, GTF2A2, GTF2H1, GTF2IRD2, GTF3A, GTF3C5, GTPBP1, GTPBP10, GTPBP8, GUCY1A1, GUF1, GUSB, GYG1, GYPB, GZMH, GZMK, H2AC17, H2AC6, H2BC11, H2BC14, H2BC21, H3-3B, HACD2, HACD3, HAUS2, HAUS4, HAUS6, HAVCR2, HBE1, HBS1L, HCAR1, HDAC5, HDGFL1, HDGFL3, HECA, HECTD1, HELLS, HERC1, HERC4, HES1, HEXD, HFE, HHLA2, HIC2, HIF1AN, HIPK2, HIVEP1, HIVEP2, HIVEP3, HLA-B, HLA-C, HLA-DOA, HLA-DOB, HLA-DRB4, HLA-E, HLA-F, HLA-G, HLF, HM13, HMGA1, HMGCR, HMGXB4, HNRNPF, HNRNPL, HOMER3, HOXA9, HOXB8, HOXB9, HOXC11, HPCAL1, HPCAL4, HRG, HRH4, HS1BP3, HS3ST1, HSD11B2, HSF2BP, HSP90B1, HSPA1A, HSPA1L, HSPA5, HSPA6, HSPG2, HTR2B, HTR6, HUWE1, HYDIN, IARS2, ICA1, ICAM1, ICAM3, ICMT, ICOSLG, IDH1, IDO1, IDS, IER3IP1, IFNGR2, IFRD1, IFT122, IFT140, IFT56, IFT81, IGFBP5, IGL, IKBIP, IKBKG, IKZF1, IL10RB, IL11, IL13RA1, IL17C, IL17RA, IL17RB, IL18, IL1R1, IL20RA, IL23A, IL24, IL31RA, IL33R, IL36G, IL6R, IL6ST, IL7, IL7R, ILK, IMMT, IMPACT, INO80D, INPP4A, INPP5D, INPP5K, INTS5, IP6K2, IPO8, IPO9, IQGAP1, IQGAP2, IQGAP3, IQSEC1, IRAG1, IRAK2, IRF2BP2, IRS1, ISG20L2, ITFG1, ITGA2B, ITGA5, ITGAM, ITGB1, ITGB2, ITGB5, ITGB6, ITGBL1, ITPK1, ITPR1, ITPRID2, ITPRIP, ITSN2, JAM2, JAZF1, JDP2, JMJD4, JPT1, JRK, JUNB, KALRN, KAT6A, KAT6B, KATNAL2, KATNB1, KCNH6, KCNH8, KCNJ15, KCNMA1, KCNMB2, KCTD1, KCTD11, KCTD2, KCTD6, KDELR1, KDM4B, KDM4C, KDM4D, KDM5A, KDM5B, KDM6B, KHDRBS2, KIF13A, KIF1C, KIF26A, KIF2A, KIF3C, KIF5C, KIR2DL4, KISS1R, KLF11, KLF12, KLF2, KLF3, KLF6, KLF7, KLHDC8A, KLHL1, KLHL10, KLHL2, KLHL21, KLHL22, KLHL24, KLHL27, KLHL28, KLHL29, KLHL32, KLHL36, KLHL5, KLHL6, KLHL9, KLK1, KLK13, KMO, KMT2A, KMT2C, KNDC1, KPNA1, KPNA3, KPNB1, KRT10, KRT6B, KRT75, KRTAP9-4, KTN1, L3MBTL1, LAMA2, LAMA5, LAMB1, LAMB4, LAMC1, LAMP1, LAMP2, LAPTM4B, LAPTM5, LARP6, LARP7, LBR, LCP2, LDB2, LDOC1, LEO1, LEPR, LETM2, LETMD1, LGALSL, LGI2, LHFPL1, LIG4, LILRA1, LILRA2, LILRB1, LILRB2, LILRB3, LIMK2, LIMS1, LIN7C, LIN9, LIX1, LMAN2, LMAN2L, LMLN, LMNB1, LMTK2, LONP2, LOXL3, LPAR2, LPCAT3, LPGAT1, LPIN2, LPL, LRCH1, LRCH3, LRCH4, LRFN1, LRFN2, LRIG1, LRIG2, LRP10, LRPPRC, LRRC18, LRRC25, LRRC4, LRRC47, LRRC8A, LRRC8E, LRRFIP2, LRWD1, LSAMP, LSM5, LSP1, LTB4R, LTBP1, LTBR, LTK, LTN1, LUC7L, LYN, LYPD4, LYRM2, MACF1, MACROD2, MACROH2A1, MAGOH, MALL, MAN1A1, MAN1A2, MANBA, MANEAL, MANSC1, MAOA, MAP1LC3B, MAP2K3, MAP2K7, MAP3K11, MAP3K13, MAP3K5, MAP4K4, MAP6, MAP7D1, MAP9, MAPDA, MAPK1, MAPK14, MAPK3, MAPKAPK5, MAPKBP1, MAPRE2, MAPT, MARK4, MARVELD2, MAS1, MAST4, MATN1, MBD1, MBD5, MBNL1, MBOAT2, MBP, MC2R, MCF2L, MCTP2, MCU, MDH1, MDM2, MDM4, ME1, ME2, MECOM, MECP2, MED12, MED12L, MED13L, MED16, MED19, MED23, MED28, MEF2A, MEF2C, MEF2D, MEGF11, MELTF, METAP2, METTL15, METTL5, METTL8, MEX3A, MEX3B, MFAP3L, MFSD2A, MFSD6, MGAM, MGAT4B, MGST3, MICAL2, MID1IP1, MIPEP, MKLN1, MLEC, MLH3, MLLT10, MMACHC, MMD, MME, MMGT1, MMP2, MMP9, MOB3B, MOBP, MOGAT2, MON1B, MORF4L2, MOSPD1, MOSPD2, MPHOSPH8, MPHOSPH9, MPL, MPP1, MPP7, MPRIP, MPST, MR1, MRE11, MRI1, MRPL43, MRPS15, MRPS5, MRTFB, MS4A1, MS4A8, MSH6, MSI2, MSL1, MSLN, MSRB1, MSRB2, MSX2, MT1HL1, MTAP, MTARC1, MTCP1, MTDH, MTHFSD, MTMR2, MTMR3, MTMR6, MTMR8, MTMR9, MTX1, MUC20, MUC4, MUSK, MVK, MVP, MXD1, MXRA5, MYBL1, MYBPC3, MYCBP2, MYCN, MYEF2, MYH10, MYH11, MYL9, MYLIP, MYLK, MYLK2, MYLK4, MYO1E, MYO1F, MYO5A, MYO6, N4BP1, N4BP2L2, NAA15, NACAD, NADK, NAIF1, NAP1L5, NAPEPLD, NBAS, NBEAL2, NBR1, NCAM2, NCBP2, NCEH1, NCF2, NCF4, NCOA1, NCOR2, NCSTN, NDE1, NDEL1, NDFIP2, NDN, NDOR1, NDST1, NDUFA10, NDUFA7, NDUFAF2, NDUFB1, NDUFB11, NDUFB4, NDUFB7, NDUFB8, NDUFC2, NDUFS2, NEB, NEGR1, NEK1, NEK6, NEMF, NENF, NES, NEU1, NEURL1, NEURL1B, NF1, NFAM1, NFAT5, NFATC1, NFATC4, NFE2, NFE2L2, NFIL3, NFKB2, NFKBIA, NFKBIL1, NFYC, NGEF, NHERF4, NID1, NIFK, NIPAL3, NIPBL, NIT2, NKTR, NKX2-5, NKX3-1, NLRP1, NLRP4, NLRX1, NMB, NME7, NNT, NOL7, NOS1, NOVA1, NOXO1, NPB, NPC1L1, NPDC1, NPEPPS, NPPC, NPTN, NQO2, NR4A2, NR6A1, NRAS, NRBF2, NRDC, NRF1, NRIP1, NRL, NRTN, NSD1, NSD3, NSF, NSFL1C, NSMAF, NSMCE1, NSMCE4A, NSUN3, NSUN6, NTN1, NTN3, NUB1, NUDT3, NUMA1, NUMB, NUP153, NUP214, NUP50, NUP58, NUP88, NUP98, NXF2, NXF3, NYX, OAZ1, OAZ2, OBP2A, OCM2, ODAD4, ODC1, OFD1, OGDH, OGDHL, OGFRL1, OGN, OGT, OLFM1, OPRM1, OPTC, OR10H2, OR13C4, OR2A4, OR2F2, OR2W1, OR4D1, OR51I2, OSBP2, OSBPL10, OSBPL1A, OSBPL2, OSBPL8, OSBPL9, OSCAR, OSGEP, OSTF1, OTC, OTUD5, OTUD7B, P2RX5, P2RX7, PABPC1L, PABPN1, PACSIN2, PACSIN3, PADI4, PAFAH1B1, PAK1, PAK2, PALLD, PALM2AKAP2, PANX2, PAPPA, PARP14, PARP15, PARP3, PARP8, PARVB, PARVG, PAX6, PAX8, PBRM1, PBX1, PCBD2, PCBP1, PCBP2, PCCA, PCCB, PCDH18, PCDH19, PCDH9, PCDHAC1, PCDHGC4, PCMTD1, PCMTD2, PCNX1, PCYT1A, PCYT1B, PDCD2, PDCD6, PDE12, PDE1C, PDE2A, PDE4A, PDE4D, PDE4DIP, PDE5A, PDGFC, PDIA6, PDLIM2, PDLIM4, PDLIM7, PDS5B, PDSS2, PDXDC1, PDXK, PEAR1, PECAM1, PEF1, PELI2, PELO, PF4, PFKFB4, PGAP1, PGAP6, PGK1, PGLYRP1, PGM2, PGPEP1, PGRMC1, PGS1, PHACTR1, PHACTR2, PHC2, PHF20, PHF21A, PHF23, PHF3, PHF6, PHKG1, PHRF1, PHTF1, PHYKPL, PI4KB, PIAS1, PICALM, PIGM, PIK3C2B, PIK3CB, PIK3CD, PIK3R5, PIKFYVE, PILRA, PINK1, PIP5K1B, PITPNA, PJA2, PKHD1L1, PKIB, PKIG, PKNOX2, PLA2G12A, PLA2R1, PLAA, PLAAT4, PLAAT5, PLAUR, PLBD1, PLCG2, PLCH1, PLD1, PLD3, PLEK, PLEKHA2, PLEKHA7, PLEKHA8, PLEKHG1, PLEKHH3, PLEKHM3, PLEKHO2, PLIN3, PLIN4, PLIN5, PLOD1, PLPBP, PLPP5, PLPPR2, PLXNA2, PLXNC1, PM20D1, PMEPA1, PML, PMP22, PNISR, PNKD, PNMA1, PNMA2, PNO1, PNOC, PNPLA7, POGK, POGLUT1, POLH, POLN, POLR1A, POLR1C, POLR2C, POLR2E, POM121, POP5, POSTN, POU2F2, PPDPF, PPFIA1, PPHLN1, PPIL1, PPIL2, PPM1B, PPM1F, PPM1H, PPM1J, PPME1, PPP1CB, PPP1R10, PPP1R2, PPP1R3B, PPP1R9A, PPP2R2D, PPP2R3A, PPP2R5C, PPP3R1, PPP3R2, PPP4C, PPP4R3A, PPP4R3B, PPP6R2, PRAM1, PRAMEF10, PRB3, PRDM1, PRELID3B, PREX1, PREX2, PRICKLE1, PRICKLE2, PRIM2, PRKAR2B, PRKCD, PRKCE, PRKD3, PRKDC, PRMT5, PRODH2, PROK2, PRPF31, PRPF4, PRPF6, PRR14, PRRC2A, PRSS2, PRSS23, PRSS33, PRSS35, PRUNE1, PSEN1, PSMA3, PSMB4, PSMD13, PSMD4, PSME4, PSMG4, PSTPIP1, PTBP2, PTBP3, PTCD2, PTCD3, PTEN, PTGER3, PTGS1, PTK2B, PTPDC1, PTPN18, PTPRC, PTPRE, PTPRJ, PTPRS, PXK, PXMP4, PXN, PYGL, PYROXD1, QDPR, QPCT, QSER1, QSOX1, QTGAL, R3HDM1, RAB11FIP4, RAB1A, RAB20, RAB21, RAB26, RAB31, RAB35, RAB3GAP2, RAB3IP, RAB5A, RAB5C, RAB7A, RAB7B, RAB8B, RAC2, RAD51B, RADX, RALB, RALGAPA1, RALY, RAP2A, RAPGEF2, RAPGEF3, RAPGEF6, RAPGEFL1, RARA, RARB, RARRES1, RARS2, RASA2, RASAL2, RASGEF1B, RASGRP2, RASGRP4, RASSF1, RBBP4, RBFOX2, RBL2, RBM17, RBM23, RBM25, RBM26, RBM33, RBM47, RBM5, RBM6, RBM8A, RBP4, RBPJ, RC3H1, RCC1L, RCHY1, RCOR1, RDH10, REL, RELL1, REV3L, REXO2, RFFL, RFXANK, RGL4, RGMB, RGR, RGS10, RGS12, RGS13, RHBDD1, RHBDL2, RHEB, RHOA, RHOB, RHOBTB1, RIF1, RIMKLB, RIOK3, RIT1, RLN3, RMND5A, RNASE7, RNASEL, RNASET2, RNF10, RNF114, RNF123, RNF126, RNF146, RNF183, RNF187, RNF19B, RNF24, RNF34, RNFT2, RNGTT, RO60, ROPN1L, RORC, RPAIN, RPL12, RPL13, RPL15, RPL22, RPL27A, RPL29, RPL35A, RPL7L1, RPN1, RPP14, RPRD1B, RPS11, RPS16, RPS6, RPS6KA1, RPS6KB1, RRAGC, RRAGD, RRAS2, RRBP1, RS1, RSPRY1, RSRC1, RSU1, RTL5, RTN3, RTN4, RUFY1, RUNX2, RWDD2B, RXRA, S100A6, S1PR2, SAMD4B, SAP18, SARDH, SBNO2, SCAF4, SCAMP1, SCAMP3, SCD, SCG3, SCN1B, SCN2B, SCP2, SCRN3, SCT, SCUBE3, SCYL1, SCYL2, SDAD1, SDCBP, SDCCAG8, SDK2, SEC22A, SEC23IP, SEC24D, SECISBP2L, SECTM1, SELPLG, SEMA3B, SEMA3F, SEMA4A, SEMA4B, SEMA6A, SEMA7A, SENP6, SERAC1, SERPINA1, SERPINB1, SERPINB6, SERTAD3, SESN2, SESTD1, SETBP1, SETD2, SETD6, SF1, SF3A1, SF3B1, SFN, SFRP1, SFRP2, SFSWAP, SFTPC, SFXN4, SGCD, SGPL1, SH2D1B, SH2D3C, SH2D6, SH3BGRL2, SH3BP2, SH3BP5L, SH3PXD2A, SHB, SHC3, SI, SIGLEC8, SIK3, SIKE1, SIN3B, SIPA1L3, SIRPA, SIRT5, SKA2, SKAP2, SKIC8, SLA, SLAIN2, SLAMF1, SLC11A1, SLC12A6, SLC12A9, SLC13A3, SLC14A1, SLC16A3, SLC16A5, SLC16A6, SLC19A1, SLC1A1, SLC1A4, SLC22A12, SLC25A23, SLC25A27, SLC25A37, SLC25A44, SLC27A5, SLC29A1, SLC2A13, SLC2A3, SLC30A1, SLC30A9, SLC33A1, SLC35B4, SLC36A1, SLC37A1, SLC37A3, SLC38A1, SLC38A4, SLC38A9, SLC39A8, SLC44A2, SLC44A4, SLC45A3, SLC48A1, SLC4A5, SLC4A7, SLC5A1, SLC60A1, SLC66A3, SLC67A2, SLC6A16, SLC6A19, SLC6A2, SLC6A4, SLC6A6, SLC8A1, SLC8B1, SLC9A7, SLC9D1, SLCO4C1, SLFNL1, SMAD5, SMC3, SMNDC1, SMTN, SMURF1, SNAP23, SNCA, SNN, SNRPN, SNTB2, SNX22, SNX25, SNX27, SNX5, SNX6, SNX9, SOCS3, SOD1, SOD2, SON, SORD, SORT1, SOS1, SOX1, SOX17, SOX21, SOX4, SP140, SP7, SPACA4, SPAG11B, SPAG9, SPARC, SPART, SPATA13, SPATA3, SPATA9, SPECC1, SPEG, SPEN, SPG7, SPIB, SPIN1, SPINT1, SPIRE1, SPIRE2, SPRR1B, SPRY1, SPSB1, SPTAN1, SPTB, SPTBN1, SPTBN2, SPTY2D1, SQSTM1, SRC, SREK1IP1, SRGAP1, SRP72, SRPK1, SRPK2, SRPRB, SRSF4, SSH1, SSH2, SSPN, ST3GAL2, ST6GAL1, ST6GALNAC4, ST8SIA1, ST8SIA4, STAC, STAG1, STAM2, STARD10, STAT3, STAT5B, STAT6, STAU1, STK35, STK38, STK38L, STK4, STK40, STON2, STRBP, STX11, STX17, STX3, STX6, STYK1, SUGP1, SULF2, SUN1, SUN5, SURF4, SURF6, SV2A, SVIL, SWAP70, SYF2, SYK, SYMPK, SYN2, SYNCRIP, SYNGR1, SYNPO, SYNPO2, SYNPO2L, SYT12, SYT17, SYTL4, TAB2, TACC3, TAF12, TAF15, TAF4, TAF6L, TAF8, TAF9B, TAL1, TALDO1, TAPBPL, TAS2R3, TAS2R38, TAS2R39, TAS2R4, TAS2R40, TAS2R41, TBC1D1, TBC1D14, TBC1D16, TBC1D20, TBC1D23, TBC1D5, TBC1D7, TBKBP1, TBL1X, TBX1, TBX2, TBX3, TBXAS1, TCEA2, TCEA3, TCF12, TCF4, TCL1A, TCP11L2, TDO2, TDRD3, TEC, TECPR2, TES, TESC, TET1, TF, TFE3, TFEB, TFF3, TFG, TFPI, TFRC, TGFA, TGFBR1, TGFBRAP1, TGIF2, THBS1, THNSL2, THSD4, THUMPD1, TIGD7, TIMM22, TIMP2, TIMP3, TIPE2, TKT, TLE3, TLE4, TLK2, TLR2, TLR4, TLR6, TLR8, TMBIM1, TMBIM6, TMCC1, TMCC2, TMCC3, TMED10, TMED2, TMEM107, TMEM11, TMEM121B, TMEM127, TMEM138, TMEM151A, TMEM158, TMEM171, TMEM176B, TMEM192, TMEM225, TMEM33, TMEM40, TMEM45B, TMEM63A, TMEM65, TMEM67, TMEM87A, TMEM88, TMF1, TMIE, TMLHE, TMOD3, TMUB2, TMX4, TNFRSF10C, TNFRSF11A, TNFRSF1A, TNFRSF1B, TNFRSF21, TNFSF14, TNIP1, TNPO1, TNPO3, TNRC6A, TNS4, TOLLIP, TOP1, TOX4, TP53BP2, TP53I11, TP53INP1, TP63, TPCN2, TPD52, TPD52L1, TPD52L2, TPM1, TPM2, TPM3, TPM4, TPO, TPR, TPSG1, TRA2A, TRA2B, TRAF3IP2, TRAF3IP3, TRAF4, TRAF5, TRAFD1, TRAP1, TRAPPC10, TRAPPC6A, TRAPPC9, TREML1, TRIB1, TRIM10, TRIM13, TRIM15, TRIM3, TRIM33, TRIM44, TRIM54, TRIM73, TRIM9, TRIO, TRMT13, TRNAU1AP, TRNP1, TRPM2, TRPV2, TRPV6, TSC22D1, TSC22D4, TSEN15, TSGA10IP, TSGA13, TSPAN10, TSPAN18, TSPAN33, TSPAN9, TSPO, TSTD1, TTC1, TTC21A, TTC23, TTC28, TTLL11, TTLL4, TTLL5, TTLL6, TUBA1A, TUBA1B, TUBA1C, TUBA3C, TUBA3D, TUBB1, TUBB3, TUBB4B, TUBGCP3, TUBGCP4, TUFM, TUT7, TWF2, TXNDC11, TXNDC2, TXNL1, TYMP, U2AF1, U2SURP, UACA, UAP1L1, UBA6, UBAP1, UBASH3B, UBC, UBE2B, UBE2D3, UBE2G1, UBE2H, UBE2I, UBE2J1, UBE2V2, UBE2W, UBE3A, UBE4B, UBIAD1, UBL7, UBN1, UBN2, UBOX5, UBR2, UBXN2B, UFSP2, UGGT1, UGP2, UIMC1, ULK1, ULK4, UMPS, UNC13B, UNC13D, UNKL, URGCP, USO1, USP10, USP12, USP24, USP27X, USP28, USP30, USP33, USP34, USP37, USP38, USP46, USP48, USP8, UTP11, UTP23, UXT, VAMP3, VASH1, VASP, VAV1, VAV3, VCP, VDR, VEZF1, VIL1, VIM, VNN2, VPREB3, VPS13B, VPS13C, VPS13D, VPS33A, VPS35, VPS37A, VPS37C, VPS4B, VPS53, VPS8, VRK3, VSIG1, VSX1, VTI1A, VWF, WAC, WARS1, WASF3, WBP2, WDFY3, WDR1, WDR26, WDR44, WDR48, WDR59, WDR86, WEE1, WHR1, WIPF1, WIPF3, WNK1, WNK3, WNT11, WNT16, WNT2B, WRNIP1, WWP2, XKR6, XPO1, XPO5, XPO6, XPO7, XPOT, XRN1, XRN2, XTBD1, YIPF1, YIPF4, YIPF5, YIPF6, YPEL2, YPEL3, YTHDC2, YWHAH, ZBTB1, ZBTB14, ZBTB20, ZBTB44, ZBTB45, ZBTB7B, ZC3H12A, ZC3H13, ZC3H7A, ZCCHC4, ZCCHC7, ZDHHC13, ZDHHC18, ZDHHC19, ZDHHC2, ZDHHC20, ZDHHC21, ZDHHC3, ZEB2, ZFAND3, ZFAND6, ZFHX3, ZFP36, ZFP42, ZFYVE16, ZHX2, ZIM3, ZMYM4, ZMYM6, ZMYND8, ZNF148, ZNF229, ZNF232, ZNF24, ZNF275, ZNF277, ZNF280B, ZNF286A, ZNF319, ZNF322, ZNF326, ZNF33A, ZNF345, ZNF367, ZNF397, ZNF415, ZNF416, ZNF438, ZNF468, ZNF471, ZNF500, ZNF507, ZNF510, ZNF516, ZNF518A, ZNF527, ZNF549, ZNF551, ZNF563, ZNF566, ZNF573, ZNF587, ZNF605, ZNF614, ZNF616, ZNF618, ZNF638, ZNF652, ZNF667, ZNF668, ZNF675, ZNF681, ZNF710, ZNF711, ZNF746, ZNF747, ZNF765, ZNF771, ZNF778, ZNF785, ZNF791, ZNF827, ZNRF3, ZP1, ZSCAN25, ZXDC, ZYG11A, ZYX

Column: 1755-8794-5-49-S6.xls-Sheet1-Unnamed_3
Caption: in ADHD, a given gene may only contribute a small percent to the symptoms [5,**6**]  Additional file 6Table S3. The multiple probesets targted to a specific gene were highly correalted each other  Click here for file
Genes (7): BCL6, CD22, HLA-F, ITGA2B, ITGB2, PIK3R5, ZYX
